Paper: PMC7511314
Source: Rummagene, which extracts columns of genes from supplementary tables. Genes are given as human symbols even where the study used another organism, and not in the table's order.

Column: 41398_2020_Article_1007.nxml--Gene_symbol
Caption: individual genes from the nine significant WGCNA modules are presented in Supplementary Fig. 5. 1,**2**  A table with the four CBCL scales significantly associated with WGCNA modules, and the top 5 ranked genes associated with each scale. Genes are ordered from smallest to largest p-valueSLC9B2KIAA0101NDUFA4S100PBPNNTPILRBRP11-434B12.1RNU6-4PRPUSD2RP11-219E7.1RP11-253E3.1FAHD2CPIGKV1-39RP3-423B22.5ADD1EOGTANKRD17DIABLO
Genes (11): DIABLO, S100PBP, COXFA4, ADD1, NNT, PCLAF, EOGT, ANKRD17, RPUSD2, SLC9B2, PILRB

Column: 41398_2020_1007_MOESM3_ESM.xlsx-Gene_Level_FDR0_05_CBCL-Gene_symbol
Caption: individual genes from the nine significant WGCNA modules are presented in Supplementary Fig. 5. **1**  Supplementary File_1
Genes (537): WDR48, ABR, MPZL1, ADAT1, CYTIP, PEX3, PABIR2, MLLT11, SRP54, SLC7A5, AMT, MRPS5, IGF2R, TRIM10, NFAT5, LTBP1, NMT1, RPS26, COX5A, C2CD5, TBC1D5, SF3B3, SLC35B1, PPP1R13B, ENO3, RNF125, RGPD1, ATXN7L1, H2BC5, NLRX1, CGRRF1, HLX, IRAK1BP1, RHOBTB2, ZMAT3, BMPR1A, ANGEL1, ZNF281, GABRR2, ATPAF1, SP140L, GGT1, RCBTB1, PARP14, TTC39C, NBPF3, TRIP12, GPR157, GRK5, DMTF1, FLACC1, FBXO36, RTL6, MGAT1, TMEM182, TMEM45B, CCR6, UBE2G1, PCLAF, TSPYL1, PCNP, SLC33A2, AKAP11, PM20D2, PTK7, NTNG2, USP42, CLIP4, PILRB, GBF1, BORA, CSNK1D, HYI, EPS8L2, NUP58, NDUFB11, BTG1, PLXNA4, GRIP1, CHRM3, TRAPPC8, CTSB, ACBD4, STRN, ARHGEF2, CXCL8, LLGL1, NGLY1, COQ5, TMEM120B, PLA2G12A, CHMP2B, CS, TGFBI, TSN, GPR135, GFOD1, ZNF319, THUMPD3, NBPF10, CD81, CRLF3, IPCEF1, CTSD, RBM48, RNF144B, KIFC2, ZNF134, TFDP2, CNOT11, ADA, SPATA33, CERT1, OSGIN2, RPRD1A, RBM19, ZNF891, ME3, HNRNPH1, KLF4, KDELR1, ARNT, ZCCHC17, ZNF282, IQSEC1, RIF1, SEC14L5, LRRC40, RAP2C, SPATA6, THAP5, RWDD4, NDUFS1, NOB1, SNX10, ELL2, SLC1A4, GRAMD4, SUPT3H, SETDB2, SSH2, HADH, ZNF562, GLRX5, JUN, SNX14, INVS, SLX4IP, VCPKMT, ZNF518A, MLLT1, TRMT13, DHDDS, HFE, WDR3, PROCR, ZNF641, ZNF101, CCDC107, EZH2, MPC2, TREML2, NUFIP2, ZSWIM9, PDLIM1, TMEM267, XCL2, TATDN2, CNIH1, PILRA, H4C12, CPED1, SELENOK, HMGCR, PHLPP2, KDM2A, MOGS, ATXN7L3B, MRPL21, CENPO, CLEC17A, ASPHD2, PTPN18, TMCO6, TCTA, RAB5C, ZNF646, C8orf76, DTX3L, MPLKIP, HUWE1, GAB2, ORMDL3, BPHL, PTPN6, NEK8, TIAM1, TTF1, INTS13, PCYOX1L, ACOT9, CTBP1, NELFA, TDP2, SERGEF, SINHCAF, GBE1, ATAD5, SEPSECS, TMEM192, GDPGP1, SLC9B2, RALA, EDF1, STK38L, GPR160, AMIGO2, SPAG1, HILPDA, ATP1B3, ATOSB, CHIT1, RPL23A, RETSAT, NCR1, CRAMP1, YRDC, LILRA3, H2AZ1, SEC14L1, MTR, ATP9A, PTPRK, ZNF775, EXOSC6, ANKLE1, WBP4, SLK, PRR14, RAB5A, ZNF519, GAN, BNIPL, CLHC1, DNAH1, KCNN4, ERGIC1, DNAJC6, NENF, VRK2, MANF, KNL1, IFITM1, HPCAL1, EPB41L5, COA8, MRRF, CFAP70, PIGK, UTP6, ZEB2, TFB2M, MAP3K12, OGFRL1, MYO5C, NUP214, ASB1, IL32, FCGRT, SLC39A1, RGS10, TTC31, PRMT7, RGMB, ZNF786, PIGG, PDGFD, TMEM169, MCAT, NEFL, TMEM14A, RRP8, PARP4, USP14, C5orf63, DGUOK, NFIC, TOMM70, PDK2, AIP, TBC1D10C, MTURN, HLA-DMA, PPP2R5E, CSNK1A1, NDUFAF8, PLPP1, LEAP2, GRK6, SHF, ZFP3, FAM76A, CDK5RAP2, ZNF596, EDAR, DHTKD1, EEF1A1, COPS4, RAB44, NMI, RHAG, FBXO46, KCMF1, EOGT, ZNF318, MED27, TRAF3, RAG1, NHERF1, HDAC4, GOLGA8A, LAPTM4A, TBC1D22B, APTX, HEBP1, PCF11, RNF187, SHCBP1, PLGLB2, ARL1, TCERG1, ZNF202, MSMO1, ZNF827, CPAMD8, PCNX2, ETF1, BMS1, TBL1XR1, INTS7, TMEM176B, AKAP3, TRAF4, HMOX2, HLA-DQA1, ARID5B, LCLAT1, OXR1, SLC35E2B, SLC60A2, RPGRIP1, GAPVD1, EOLA2, PDHA1, MRPL42, PCYT1B, CLDN12, CXCL16, CUL1, RTF1, EVI5, MAP2K1, YWHAE, ENKUR, CCR1, SP4, BLOC1S6, RAB20, MAPKAPK3, CDR2, FSTL3, GCC1, TSC22D2, HMGN1, C2orf68, TAF1D, NAA60, KLF12, LRIG1, ZNF678, CLCN3, DBI, CD3D, ZDHHC4, NUBP1, CMTM7, RIC1, ZNF335, WDR26, PIK3R5, ACAT1, UNC93B1, ATP6V1C1, ADGRE3, PPIP5K2, SLC25A38, CEP76, ZNF268, CCRL2, TMEM8B, ZFTRAF1, TTC27, SLC4A2, CAPZA1, BMP6, SKIC8, CEP83, TENT5A, JAKMIP2, FAM220A, ERAP2, NCAPH, SNN, PPFIA4, RAPGEF5, CASZ1, PARP12, AEN, H2BC15, SRPK1, POMT1, FTH1, DNAAF10, NUDT2, NICN1, ZNF25, PRKDC, MC1R, TECTA, SERINC5, PDCD2, TRIM47, MSRB3, C6orf120, NHLRC3, RPS6KA1, OGG1, CCDC57, MED13L, H3C8, HOPX, ANXA6, ZC3H12C, RGPD5, SRGN, SLC15A2, SNX6, MYEF2, FITM2, MORN3, DDX60, CDK10, EPRS1, NDUFV1, ENOSF1, NME4, BPTF, BAIAP2, SLC7A7, TPX2, TTC39A, PPP1R21, USP35, ARFGEF1, ERC1, HSD17B7, KIFC3, PKP2, ZRANB2, CALM3, RPA1, EIF4EBP2, ARHGAP18, RNF31, FLOT2, DCUN1D2, DESI2, MIS12, PYCR2, GLRX2, TRIM66, INO80E, NDE1, MAFK, ATXN7L2, RAB3GAP2, PROCA1, UNC119, CISD1, FOSL2, TRAPPC1, MACO1, CSF1, HDAC11, ERP27, TPCN1, MAD2L2, SPNS3, NKIRAS1, TAGAP, TAF8, ZNF2, MTHFD2L, RPUSD2, APEX2, RPL39L, USP13, ARID2, CHTOP, XYLB, SLC25A16, GALNT11, ACP6, ERH, STIP1, CPSF4, FANK1, POLDIP3, KCTD11, C6orf62, PPP1R3D, FH, PEX5, FCRLA, ICE2, FRG1, MANBA, DCTN2, STARD5, RECQL5, LRRC58, FAM53B, RFX7, ELMOD2, MYH10, HENMT1, SYAP1
